Source: Rummagene, which extracts columns of genes from supplementary tables. Genes are given as human symbols even where the study used another organism, and not in the table's order.

Genes (21): ALDH7A1, ALG13, ARG1, ARHGEF15, ARHGEF9, ARX, ASAH1, ATP13A4, ATP1A2, ATP1A3, ATP6AP2, ATP7A, BRAF, BSN, CACNA1A, CACNA1H, CACNB4, CASK, CDH13, CDH9, CDKL5
Column: CGE-96-43-s001.docx-1-ADSL
Caption: genes including ATP1A3 were included in the panel and listed in Supporting Information, Table **S1**  Figure S1. Genetic screen for mutated ATP1A3 AHC probands. Sanger sequencing or panel NGS sequencing were carried out using blood samples from 105 AHC probands. A, Among them, 98 probands had pathogenic ATP1A3 variants. B‐D, The functional effects of the variants were predicted by iFish (B), Polyphen2 trained by HDIV (C), and by HVAR (D). All the in silico functional predictions showed that variants from this study had similar deleterious probabilities and were predicated to have more severe functional effects compared with benign missense variants in the ATP1A3 coding region recorded in ExAC Figure S2. Prediction of variant functions using an unweighted logistic classifier. Benign variants from the1000 Genomes databases and NHLBI Exome Sequencing Project are distinguished from reported AHC causal variants and variants newly reported in this study. The Y axis shows the mean minimal distance from the mutated site to the metal ion binding pocket of the E1 and E2 conformation of the wild‐type protein structure. The X axis shows the number of β‐carbon atoms within 10 Å around the mutated site in the E2 wild‐type protein structure. Different colors show the different types of variants, and the size of each dot shows the number of AHC patients with the ATP1A3 variant Figure S3. Family A036 is shown here as an index family for a maternally originated allele using allele‐specific PCR (ASPCR) analysis. A, Informative alleles of rs10425063 (chr19:42474864) were used for allele‐of‐origin detection. It is 432 bp from the target genomic position. B, Primers and amplification directions are provided. C‐a, Conventional PCR amplification in the proband indicated the variant position. C‐b, ASPCR amplification in the proband with the primer for the paternal allele indicated that the variant allele was inherited from the father. C‐c, ASPCR amplification in the proband with the maternal allele primer indicated that the wild‐type allele was inherited from the mother Figure S4. PCR Sanger sequencing for Family A065 and the pedigree chart. A, In Family A065, both the proband (II‐1) and his non‐twin sister (II‐2) were affected with AHC. B, The heterozygous variant NM_152296.4:c.2401G>A/NP_689509.1:p.(Asp801Asn) in ATP1A3 was detected in both patients but in neither of the parents Figure S5. Allele‐specific PCR amplification of the allele of origin for mutant alleles from Family A065. A, Informative alleles of rs10425063 (chr19:42474864) were used for allele‐of‐origin detection. It is 517 bp from the target genomic position. B, Primers and amplification directions are provided. C‐a, Conventional PCR amplification in the proband showed the variant position. C‐b, ASPCR amplification in the proband with the primer for the paternal allele indicated that the variant allele was inherited from the father. C‐c, ASPCR amplification in the proband with the maternal allele primer i [...]

Genes (21): CHRNA2, CHRNA4, CHRNA7, CHRNB2, CLCN2, CLCN4, CLN3, CLN5, CLN6, CLN8, CNTN5, CNTNAP2, COX6B1, CSTB, CTNNA3, CTSD, CYB5R3, DBH, DCX, DEPDC5, DGKD
Column: CGE-96-43-s001.docx-1-CHD2

Genes (20): DIAPH3, DNAJC6, DNM1, DOCK7, EEF1A2, EFHC1, ELP4, EPHB2, FASN, FLNA, FOLR1, FOXG1, FOXP2, GABBR2, GABRA1, GABRA6, GABRB2, GABRB3, GABRD, GABRG2
Column: CGE-96-43-s001.docx-1-DHFR

Genes (21): ADGRG1, ADGRV1, GLRA1, GRIN1, GRIN2A, GRIN2B, HAX1, HDAC4, HEXA, HEXB, HNRNPH1, HNRNPU, IQSEC2, KCNB1, KCNH5, KCNMA1, KCNQ2, KCNQ3, KCNT1, LGI1, LIAS
Column: CGE-96-43-s001.docx-1-GLB1

Genes (21): MAPK10, MBD5, MDGA2, ME2, MECP2, MEF2C, MFSD8, MTHFR, MTOR, NDE1, NEDD4L, NID2, NRXN1, PAFAH1B1, PCDH19, PDHA1, PIGA, PIGV, PLCB1, PNKD, PNKP
Column: CGE-96-43-s001.docx-1-MAGI2

Genes (21): POLG, PPT1, PROC, PRRT2, RBFOX1, RBFOX2, RBFOX3, RELN, RYR3, SCN1A, SCN1B, SCN2A, SCN8A, SHANK3, SLC13A5, SLC19A3, SLC1A3, SLC25A22, SLC2A1, SLC35A2, SLC46A1
Column: CGE-96-43-s001.docx-1-PNPO

Genes (20): SPTAN1, SRPX2, ST3GAL2, ST3GAL5, STRADA, STXBP1, SYNGAP1, SYNJ1, SZT2, TBC1D24, TCF4, TNK2, TPP1, TSC1, TSC2, TUBA1A, UBE3A, VRK2, WDR45, ZEB2
Column: CGE-96-43-s001.docx-1-SLC9A6

Paper: PMC6850116
